Gene lists read by software from the paper's tables and supplementary files (Rummagene). Names were converted to human gene symbols, whatever the organism studied; row order is not kept.

Genes (1724): AAMDC, AANAT, ABCA7, ABCD3, ABHD17A, ABL2, ABR, ACACA, ACAN, ACAP1, ACKR2, ACKR3, ACSS1, ACTN1, ACTN2, ACTN4, ACTR3, ACVRL1, ADA2, ADAM12, ADAMTS7, ADAMTS9, ADAMTSL3, ADAMTSL4, ADAP1, ADARB1, ADARB2, ADCY3, ADCY4, ADCY9, ADD3, ADGRA2, ADGRA3, ADGRB2, ADGRG1, ADGRL1, ADRB1, ADSS1, AFDN, AGAP2, AGAP3, AGPAT2, AGPAT3, AGRN, AHCTF1, AIF1L, AIFM3, AIRE, AJAP1, AK4, AK5, AKT2, ALDH3B1, ALDOA, ALKAL1, ALKAL2, ALOX12B, ALX1, AMIGO2, AMZ1, ANGPTL2, ANK1, ANKDD1B, ANKH, ANKMY1, ANKRD11, ANKRD13B, ANKRD20A1, ANKRD28, ANKRD9, ANKUB1, ANO10, ANP32A, ANXA4, AOPEP, AP1M2, AP2A1, APBB2, APC2, APOL6, APOOL, AQP1, ARHGAP22, ARHGAP23, ARHGAP25, ARHGAP27, ARHGAP29, ARHGAP39, ARHGAP4, ARHGAP45, ARHGAP8, ARHGAP9, ARHGDIA, ARHGEF1, ARHGEF10, ARHGEF11, ARHGEF16, ARHGEF17, ARHGEF25, ARHGEF4, ARID3C, ARK2C, ARL4C, ARL5C, ARL9, ARNT2, ARPC3, ARVCF, ASAP2, ASCC2, ASCL1, ASH1L, ASPG, ASPSCR1, ASXL1, ATG9B, ATN1, ATOH8, ATP10B, ATP11A, ATP13A3, ATP2A2, ATP2A3, ATP5F1D, ATP5MJ, ATP9A, ATP9B, ATXN7L1, ATXN7L2, AURKC, AUTS2, AXIN1, AXL, B4GALT2, B4GALT5, B4GAT1, BACH1, BAG3, BAHCC1, BAIAP2L1, BAIAP3, BATF3, BBX, BCAP31, BCAT1, BCL2A1, BCL3, BCL7C, BCL9, BCL9L, BCOR, BCORL1, BEAN1, BEGAIN, BEND3, BEND7, BHLHA9, BICDL2, BIN2, BIN3, BLCAP, BLVRB, BMP1, BMP4, BOP1, BRD1, BRD2, BRF1, BRI3BP, BRICD5, BRSK2, BTBD1, BTBD19, BTBD7, C10orf67, C11orf58, C13orf42, C17orf107, C19orf12, C1QTNF12, C1QTNF8, C1QTNF9, C1RL, C1orf21, C2CD2, C8orf33, C8orf82, CA8, CABP4, CACNA1C, CACNA1D, CACNA1H, CACNA2D4, CACUL1, CADPS, CAMK2B, CAMK2N1, CANT1, CAPN10, CAPN12, CAPN14, CAPRIN2, CARD10, CARD14, CARMIL2, CARS2, CASKIN1, CASZ1, CATSPERQ, CATSPERZ, CBARP, CBFA2T3, CBX4, CBX8, CC2D2B, CCDC106, CCDC12, CCDC120, CCDC125, CCDC40, CCDC57, CCDC62, CCDC68, CCDC88C, CCDC92, CCN4, CCND1, CCNI, CD163L1, CD200, CD226, CD24, CD276, CD300LB, CD37, CD6, CD8B, CDC25B, CDC42BPB, CDC42SE1, CDC73, CDCA2, CDCA5, CDH11, CDH2, CDH22, CDH4, CDH8, CDIN1, CDK14, CDKL5, CDKN3, CDX1, CDX4, CELF2, CELF4, CELSR1, CENPP, CEP104, CEP135, CEP152, CEP72, CERS1, CERS2, CERS4, CFAP100, CFAP44, CFAP52, CFAP61, CFAP77, CFLAR, CGB1, CHCHD7, CHD1, CHD3, CHD7, CHD9, CHLSN, CHRD, CHRDL2, CHST13, CHST8, CIAO2B, CIBAR2, CIRBP, CISD3, CIT, CKB, CKMT2, CLBA1, CLCN5, CLCNKA, CLCNKB, CLDN18, CLEC2L, CLEC7A, CLIC3, CLMB, CLMP, CLN8, CLPTM1, CLSTN1, CLTCL1, CMIP, CNIH2, CNKSR3, CNN3, CNPPD1, CNR1, CNTN4, CNTN5, CNTNAP3B, COBL, COL1A1, COL24A1, COL6A2, COL9A3, CORO1C, CORO2A, COX4I2, CPEB2, CPNE7, CPSF4, CPT1B, CRACDL, CRACR2B, CRAMP1, CREBRF, CRIM1, CRIP2, CRISP2, CRLF1, CRTC3, CSNK1E, CSNK1G2, CSTB, CTBP1, CTBP2, CTF1, CTIF, CTSB, CXCL12, CXXC5, CYBA, CYP26C1, CYP2W1, CYP4F11, CYP4V2, CYSRT1, CYTH3, DAB1, DAB2IP, DAPK1, DAZAP1, DBNDD1, DCAF12L2, DCAF4, DCTN1, DCUN1D1, DDR1, DDX11, DDX25, DDX3X, DECR2, DENND2B, DENND3, DGKA, DGKD, DGKQ, DGKZ, DGLUCY, DHRS12, DIP2A, DIRAS1, DIRAS3, DIXDC1, DKK3, DLGAP1, DLGAP2, DLK1, DLL4, DLX3, DLX5, DMPK, DMTN, DNAH17, DNAH2, DNAJA4, DNAJB6, DNAJB8, DNAJC17, DNALI1, DNASE1L1, DOC2B, DOK7, DPP6, DPP7, DRC4, DRC8, DRD5, DSG2, DTX1, DTYMK, DUSP7, DYNC2I2, DYNLT2B, DYSF, EBF1, EBF3, EBF4, ECE1, ECI1, EEIG1, EFNA1, EFNA4, EFNB3, EFS, EGFL7, EGLN1, EGLN2, EGLN3, EGR1, EHBP1L1, EHD3, EHHADH, EHMT1, EID3, EIF2AK4, EIF4E, EIF4E1B, EIF4ENIF1, EIF5A, ELAVL1, ELAVL2, ELF2, ELFN2, ELK3, ELL, ELMO1, ELMO3, EMC4, EMD, EME2, EML2, EML6, EMP3, EN1, EN2, ENAH, ENGASE, ENPEP, ENTPD6, EP400, EPB41L1, EPHB4, EPHB6, EPPK1, EPS15L1, ERBIN, ERC2, ERF, ERFE, ERGIC1, ERICH1, ESPN, ESRRA, ESRRG, ESX1, ETNK1, ETNPPL, ETS2, ETV1, EVA1A, EVX1, EXD3, EXOC3, EXOSC10, EXTL3, EZR, FAM110B, FAM120A, FAM120AOS, FAM120B, FAM131B, FAM149A, FAM168A, FAM174C, FAM178B, FAM199X, FAM20C, FAM217B, FAM228A, FAM47E, FAM53A, FANK1, FARP1, FASN, FASTK, FAXDC2, FBN3, FBRSL1, FBXL14, FBXL16, FBXO41, FCHSD2, FDFT1, FES, FFAR2, FGF12, FGF3, FGF8, FGFRL1, FHAD1, FHL1, FIBCD1, FIZ1, FKBP2, FKBP4, FKBP8, FLI1, FLII, FLNA, FLNB, FLT4, FMNL1, FMR1, FNBP1, FNDC3A, FNDC3B, FOXF2, FOXG1, FOXJ3, FOXN3, FOXO6, FOXP2, FPGS, FRMD1, FRMD4A, FRS3, FSTL1, FSTL3, FTO, FXYD7, GAL3ST1, GAREM1, GAREM2, GART, GAS2L1, GATA2, GATA3, GATA5, GATB, GCNT2, GCSAML, GDPD5, GFAP, GHRL, GIPC1, GIT1, GJB6, GJC1, GJC2, GKAP1, GLIS1, GLUD1, GMPPA, GNA11, GNAO1, GNAQ, GNAS, GNAZ, GNB1, GNB2, GNG5B, GOLGA8A, GPAT4, GPC3, GPM6B, GPR12, GPR146, GPR153, GPR162, GPR75, GPR75-ASB3, GPRC5C, GPSM1, GPT, GPX4, GRAMD1B, GRAMD2A, GRB10, GRHL3, GRID2IP, GRIFIN, GRIK4, GRIN1, GRINA, GRIP1, GRIP2, GRK3, GRK6, GSE1, GSS, GSTZ1, GTF3C2, GVQW3, GXYLT2, H2AC8, H4C6, HACD2, HAND2, HDAC4, HDDC3, HDGF, HDHD5, HELZ2, HEXD, HGSNAT, HIF3A, HIGD2B, HLA-B, HLA-DMA, HLA-DPA1, HLA-DPB1, HLX, HMG20B, HMGA1, HMGB3, HNRNPH1, HNRNPL, HNRNPU, HOMER1, HOXA10, HOXA2, HOXA3, HOXA4, HOXA5, HOXA6, HOXA7, HOXA9, HOXB1, HOXB3, HOXB4, HOXB5, HOXB6, HOXB7, HOXD3, HPSE2, HR, HRH2, HSBP1L1, HSD17B1, HSPG2, HYOU1, IBA57, ICAM3, ICAM5, ID2, IDH1, IER3, IFFO1, IFNAR2, IFT140, IFT25, IGDCC4, IGF1R, IGF2, IHO1, IL13RA1, IL16, IL20RA, IL34, IL36R, IL6R, ILKAP, ING1, INHBB, INPP1, INPP5A, INPP5D, INPP5F, INSRR, INTS9, IP6K2, IRAG1, IRF7, IRS1, IRX3, IST1, ISYNA1, ITGB4, ITPK1, JAG1, JAG2, JARID2, JDP2, JOSD2, KALRN, KANK3, KASH5, KAT2B, KAZN, KCMF1, KCNA5, KCNAB2, KCNAB3, KCNG1, KCNH2, KCNIP3, KCNJ11, KCNJ4, KCNK3, KCNK4, KCNK7, KCNN1, KCNQ1, KCNQ2, KCNQ4, KCNS2, KCTD11, KCTD12, KCTD9, KDM3A, KDM4C, KHDRBS3, KIAA0319, KIAA0930, KIF13A, KIF1A, KIF21A, KIF25, KIF26A, KIF2C, KIFC2, KIFC3, KLF10, KLF11, KLF13, KLF16, KLHDC4, KLHDC7B, KLHDC8A, KLHL17, KLHL21, KLHL24, KLHL36, KLK2, KLK6, KMT2A, KMT2C, KRABD3, KRTCAP3, KSR1, L3MBTL1, LAD1, LARGE2, LARP4B, LARP6, LBX2, LCK, LCN10, LCN12, LDLRAD4, LEMD1, LFNG, LGALS3, LGALS3BP, LGI4, LGR6, LHFPL2, LHPP, LHX2, LHX6, LILRA4, LIMCH1, LIMD1, LIMD2, LIME1, LIMK1, LIMS2, LITAF, LMF1, LMTK1, LMX1B, LOC102724023, LPAR2, LPIN1, LRAT, LRIT1, LRP5, LRRC14, LRRC14B, LRRC41, LRRC42, LRRC4B, LRRC55, LRRC74B, LRRC8A, LRTOMT, LSP1, LTBP1, LTF, LYN, LYPD8, MAB21L2, MACF1, MAD1L1, MAD2L2, MAFK, MAG, MAL2, MAMDC4, MAMSTR, MAN1C1, MAN2B1, MAOB, MAP1B, MAP2, MAP3K10, MAP3K11, MAP3K14, MAP7D1, MAP7D2, MAPK13, MAPK8, MAPK9, MAPRE2, MARCKSL1, MASP1, MATN1, MAZ, MBD1, MBD3, MBP, MBTPS1, MCF2L, MCF2L2, MDFI, MDGA1, MDK, MECOM, MECP2, MED14, MED24, MED26, MEF2A, MEIS1, MEIS2, MEIS3, MEP1A, MERTK, MEST, METRNL, METTL21A, MEX3B, MEX3D, MFGE8, MFHAS1, MFNG, MGAT1, MGAT4A, MGAT4B, MGLL, MGRN1, MIB2, MICAL3, MIDN, MIER2, MIMS2, MISP3, MKNK2, MLLT1, MLX, MMEL1, MMP17, MMP2, MMP23B, MMRN2, MMS19, MN1, MNT, MORC4, MORF4L1, MPG, MPL, MPPE1, MPPED2, MPST, MRI1, MROH1, MRPL11, MRPL14, MRPL28, MRPS24, MRPS35, MRPS6, MRTFA, MSANTD3, MSI1, MSL1, MSL2, MSX1, MTA1, MTA2, MTA3, MTCL1, MTNR1B, MTSS2, MTURN, MUC2, MUC21, MUTYH, MXRA7, MYH14, MYH7B, MYH9, MYL12B, MYL5, MYL9, MYLK2, MYO15A, MYO18B, MYO19, MYO1C, MYOM2, N4BP1, N4BP2, NAA10, NAA35, NAAA, NACAD, NADK, NAGK, NAMPT, NANOS1, NAP1L5, NAPRT, NAV1, NBL1, NCOA1, NCOR2, NDUFAF5, NDUFS2, NDUFS8, NEBL, NECAB3, NECTIN3, NELFA, NELFCD, NEMP1, NENF, NEURL1, NFATC1, NFATC2, NFE2L1, NFIA, NFIC, NFIL3, NFIX, NFKBID, NFKBIZ, NFRKB, NGEF, NGLY1, NHSL1, NIBAN2, NINJ2, NIPA1, NKD2, NLRC4, NME3, NME4, NMRK1, NOC2L, NOD1, NOD2, NOG, NOL4, NOTCH3, NOX5, NPAS2, NPAS4, NPEPL1, NPM1, NPPA, NPPB, NPPC, NPR2, NR2F2, NR3C1, NR3C2, NR4A1, NR4A3, NR5A1, NREP, NRN1L, NRXN2, NSD1, NSG1, NSMF, NT5DC2, NT5DC4, NTF3, NTN3, NTNG1, NTNG2, NTRK1, NUDT1, NUDT10, NUDT14, NUMA1, NUMBL, NUP210, NWD2, ODAD1, OLFM2, OPRL1, OR11L1, OR56A3, OSBPL11, OSTF1, OTUD7A, OTX1, P4HA3, PACRG, PACS2, PALM, PALM2AKAP2, PALM3, PANK4, PAOX, PAPSS2, PARP10, PAX2, PAX3, PAX8, PBX2, PBX3, PCARE, PCBP3, PCBP4, PCDH19, PCED1B, PCGF3, PCID2, PCOLCE, PDCD11, PDE10A, PDE2A, PDE4DIP, PDE9A, PDGFA, PDIA2, PDIK1L, PDS5A, PDXK, PDZD4, PECAM1, PELI3, PFAS, PFKFB3, PFKP, PFN2, PGAM1, PGAP6, PGK1, PGPEP1L, PGRMC1, PGS1, PHACTR1, PHACTR2, PHF10, PHF13, PHF19, PHF2, PHF21B, PHGDH, PHKA2, PHLDB1, PHOX2A, PHPT1, PHYHD1, PIGQ, PIKFYVE, PIM1, PIP4K2B, PIP5KL1, PITX2, PIWIL1, PIWIL2, PJVK, PKD1, PKM, PKP2, PKP3, PLAAT1, PLAG1, PLAT, PLCB2, PLCD3, PLCXD1, PLD2, PLD5, PLD6, PLEKHA7, PLEKHF1, PLEKHG1, PLEKHG5, PLEKHG6, PLIN4, PLPPR5, PLXNB1, PNCK, PNMA3, PNMA8B, PNPLA7, POFUT2, POGLUT3, POLDIP3, POLR2B, POLR2F, POMT1, POMT2, PORCN, POTEJ, POU3F1, PPDPF, PPL, PPM1A, PPP1R12C, PPP1R13B, PPP1R14B, PPP1R14C, PPP1R15A, PPP1R26, PPP1R37, PPP1R3E, PPP1R3F, PPP2R2D, PPP2R3B, PPP3CA, PPP4R1, PPP4R4, PRAME, PRCD, PRDM16, PRDM6, PRDM7, PRDM8, PRICKLE4, PRIM2, PRIMA1, PRKAR1A, PRKAR1B, PRKAR2B, PRKCQ, PRKCZ, PRKD2, PRKRA, PRKX, PROM1, PRPF40B, PRR13, PRR5, PRR5L, PRRG3, PRSS41, PRSS8, PRTFDC1, PSD, PSD2, PSD3, PSMA7, PSMD13, PSTPIP1, PTGFRN, PTHLH, PTP4A3, PTPA, PTPDC1, PTPN11, PTPN6, PTPRT, PTRH1, PTTG1IP, PUS3, PWWP2B, PXDN, PYGO1, QKI, QPRT, QSER1, RAB11FIP1, RAB11FIP4, RAB1A, RAB1B, RAB35, RAB43, RABL6, RAD21, RALB, RALGPS1, RALY, RAMP1, RANBP3, RAP1GAP, RAPGEF4, RAPH1, RARG, RARRES1, RASAL3, RASGEF1A, RASGEF1C, RASSF5, RAVER1, RBBP7, RBFOX1, RBM38, RBM47, RBMX, RBMXL2, RBPJ, RBPJL, RDH13, RDH5, RECQL4, RERE, RETREG2, REV1, REV3L, RFLNA, RFPL2, RFX4, RGL2, RGPD2, RGS12, RGS14, RGS3, RHBDF1, RIBC2, RILPL1, RIMS1, RIMS4, RIN1, RIN3, RIPPLY3, RND2, RNF157, RNF166, RNF183, RNF208, RNF213, RNF215, RNF32, RNH1, ROCK2, RORA, RPH3AL, RPL6, RPS21, RPS6KA6, RPS6KL1, RRP12, RSRC1, RTN4RL1, RTP4, RUNX3, RUVBL2, RXRA, S100A16, S100A2, SAFB2, SAMD14, SARM1, SBF2, SBK1, SBK3, SBNO2, SCARB1, SCARF1, SCARF2, SCLY, SCMH1, SCN4A, SCN4B, SCNN1A, SCNN1D, SCUBE1, SCUBE3, SCX, SDC1, SDC3, SDF4, SEC14L1, SELENOW, SEMA3F, SEMA4B, SEMA4C, SEMA5A, SEMA5B, SEMA6C, SENP3, SEPTIN9, SERPINB6, SESTD1, SEZ6L, SF1, SFMBT1, SFRP2, SGIP1, SGTA, SH2D3C, SH3BP2, SH3PXD2A, SH3TC1, SHANK2, SHARPIN, SHB, SHC2, SHLD2, SHOX2, SHROOM1, SIPA1L1, SIRT3, SKAP2, SKI, SKIL, SLC12A4, SLC12A8, SLC13A5, SLC16A3, SLC16A5, SLC17A5, SLC19A1, SLC1A2, SLC22A23, SLC23A2, SLC25A2, SLC25A29, SLC25A6, SLC27A1, SLC29A1, SLC2A10, SLC2A11, SLC34A1, SLC34A3, SLC38A3, SLC39A13, SLC39A14, SLC39A4, SLC4A3, SLC52A2, SLC5A3, SLC5A6, SLC5A7, SLC66A2, SLC6A12, SLC6A18, SLC6A3, SLC6A8, SLC7A10, SLC7A2, SLC7A7, SLC7A9, SLC9A2, SLC9A6, SLC9A7, SLCO2A1, SLFN12L, SLFN13, SLITRK4, SLURP2, SMAD3, SMAD7, SMAD9, SMAP2, SMG6, SMIM10L2B, SMIM24, SMO, SNAP91, SNAPC2, SNCB, SNED1, SNW1, SNX6, SNX7, SOBP, SOCS2, SORBS1, SORBS3, SOX18, SOX7, SOX8, SP3, SPACA1, SPAST, SPATA2, SPATA32, SPEF2, SPEG, SPESP1, SPG7, SPIDR, SPON2, SPRY1, SPRY4, SPSB1, SPTB, SPTBN1, SPTBN4, SPTSSA, SQSTM1, SRC, SRCIN1, SRL, SRP9, SRPK3, SRR, SS18L1, SSBP2, SSBP3, SSBP4, SSH1, SSH3, SSU72, ST3GAL4, ST6GALNAC6, STAB1, STARD10, STAT5B, STAU2, STC2, STK11, STK32C, STOX1, STPG3, STRN4, STX1A, STX1B, STX8, STXBP1, STXBP6, SUN1, SUN2, SUSD4, SVOPL, SYCE1, SYCE1L, SYCP2, SYDE1, SYDE2, SYMPK, SYN1, SYN2, SYNCRIP, SYNDIG1L, SYNE3, SYNGAP1, SYNJ2, SYNRG, SYPL2, SYT3, SYT5, SYT7, SYTL1, SYTL2, TACC1, TACC2, TADA2A, TADA2B, TAF15, TAF4, TAGLN, TBC1D1, TBC1D10A, TBC1D14, TBC1D24, TBC1D2B, TBCD, TBX18, TBX3, TBX4, TBX5, TCEA2, TCERG1L, TCF23, TCF3, TCF7L2, TCHP, TCIRG1, TCL1A, TCP11, TDRD12, TDRD3, TDRD9, TDRP, TEAD1, TECPR1, TECR, TEF, TENM2, TENM3, TENT4A, TERF2, TERT, TET3, TFDP1, TGIF2, TGIF2-RAB5IF, TGM2, TGM3, THAP12, THBS1, THPO, THRA, TIPE1, TJP1, TLCD3A, TLE2, TLE5, TLK2, TMBIM1, TMC6, TMCC1, TMEM108, TMEM121, TMEM125, TMEM132D, TMEM150B, TMEM170B, TMEM175, TMEM200B, TMEM200C, TMEM201, TMEM204, TMEM219, TMEM244, TMEM255B, TMEM37, TMEM40, TMEM47, TMEM54, TMEM59L, TMEM63B, TMEM74B, TMEM88, TMEM92, TMEM94, TMPO, TMPRSS9, TMSB15B, TMSB4Y, TNFAIP2, TNFRSF6B, TNFSF12, TNFSF12-TNFSF13, TNK2, TNNT3, TNRC6C, TNS1, TOE1, TONSL, TOR4A, TPD52, TPPP, TPRG1, TPRG1L, TPRN, TPST2, TRABD, TRAF3, TRAK1, TRAK2, TRAPPC10, TRAPPC12, TRIM3, TRIM47, TRIM5, TRIO, TRIOBP, TRPC3, TRPM2, TRPM4, TSC2, TSC22D1, TSPAN15, TSPAN31, TSPAN4, TSPAN9, TSSC4, TST, TTC39C, TTF1, TTLL12, TTLL4, TTLL8, TUT1, TWIST1, TWIST2, UBE2E1, UBE2E2, UBE2O, UBE4B, UBTF, UBXN6, UBXN8, UCK2, UCP2, UHRF2, UNC45A, UNC79, UNC93A, UPF3A, UQCC5, URGCP, URGCP-MRPS24, UTP6, UTS2B, UXS1, VAC14, VAMP3, VANGL2, VAPA, VASH1, VAT1, VAV3, VCF2, VGLL4, VILL, VKORC1, VLDLR, VPS26C, VPS28, VPS35L, VPS9D1, VSTM4, VWA1, WAC, WDR90, WDR97, WIF1, WIZ, WNT10A, WNT3A, WNT4, WNT5A, WNT6, WNT7B, WSCD1, WT1, WTIP, WWC3, WWP2, XPO1, XPO6, XRCC3, XXYLT1, XYLT2, YAP1, YBX2, ZBTB12, ZBTB18, ZBTB35, ZBTB38, ZBTB46, ZBTB47, ZBTB7A, ZC3H12C, ZC3H7A, ZCCHC18, ZCCHC24, ZDHHC1, ZDHHC14, ZDHHC8, ZDHHC9, ZFAND6, ZFP57, ZFPL1, ZFPM1, ZFTA, ZFTRAF1, ZFX, ZFY, ZFYVE19, ZMIZ2, ZMYND11, ZMYND19, ZNF148, ZNF236, ZNF276, ZNF28, ZNF282, ZNF316, ZNF331, ZNF335, ZNF385A, ZNF385C, ZNF395, ZNF423, ZNF462, ZNF467, ZNF468, ZNF503, ZNF513, ZNF524, ZNF532, ZNF566, ZNF600, ZNF618, ZNF638, ZNF664, ZNF696, ZNF70, ZNF714, ZNF768, ZNF821, ZNF839, ZNF84, ZNF875, ZNRF1, ZSCAN1, ZSCAN10, ZXDC
Column: 13148_2025_1876_MOESM3_ESM.xlsx-Sheet1-gene_name

Paper: PMC12036135 (part 2 of 2)
